Paper: PMC12512927 (part 3 of 3)
Source: Rummagene, which extracts columns of genes from supplementary tables. Genes are given as human symbols even where the study used another organism, and not in the table's order.

Column: 13395_2025_396_MOESM11_ESM.xlsx-Interaction-DMRs-overlapping_genes
Genes (5): CIDEC, CRIPTO, NAV2, SMOX, ITPRIP
